Paper: PMC4726337 (part 4 of 6)
Source: Rummagene, which extracts columns of genes from supplementary tables. Genes are given as human symbols even where the study used another organism, and not in the table's order.

Column: srep19705-s6.xls-up_M_IL-4__vs_M_IFN-γ_LPS-Unnamed_6
Caption: Supplementary Table S6
Genes (2261): SERPINA4, ERCC1, MARK4, STOML2, FRAT2, MFAP3L, EIF2B4, DLC1, ALDH1A2, ASGR1, TRPV2, SELENBP1, DDO, TEX35, MFAP4, NKX2-5, MMP3, DEFB135, NOP16, KRTAP10-1, SMIM20, C12orf71, PAQR5, PRDM2, MAOA, POU2AF1, DNPH1, METAP1D, PIGX, SPIN4, APBB2, PYCARD, FIZ1, SULF2, DHX34, FAM3D, CTU2, VASH1, TRIM45, ESRP2, SEH1L, RUVBL2, FCGRT, RIMS3, DEFB103A, TMC4, CHRNA7, HAGHL, HYAL1, CXCR4, COL18A1, EOLA1, ASIC4, NDUFAB1, NCOR2, RPL19, SLC46A1, PCDH20, RAP1GAP2, LYPD8, POLR2F, PRR5-ARHGAP8, MPEG1, ACSL6, PNLIPRP2, PTPRH, GPR183, BCL6, FABP4, SEC14L2, GATD3, GOLGA7B, RCE1, NDUFV1, MCOLN3, LCN2, RHEX, FZD7, KRTAP9-8, SLC8A3, IL3RA, ACBD5, PLPP2, BCL2L14, PURG, IQCF1, STAC, SGF29, PRR14, TP53I13, HEPHL1, CBFA2T3, NDUFA3, CMTM7, PNKD, SLC13A4, SLC24A2, PGP, CMTM1, ASCL2, CELF5, F11, KIF9, KAZN, NR3C2, CYBA, ZNF680, SPI1, PHF1, CRYAB, OR56A4, GPR15LG, ARRB2, NT5E, PCLO, PLTP, LTV1, CYSLTR1, OR52W1, PAPPA, ZNF335, MRPL24, NPB, ZDHHC24, OR8H1, OR2S2, SLCO4C1, DDIT4L, IRAG1, ABCC3, EI24, FGFR1, SELENOT, YIF1B, FAM170A, GFOD1, IGFALS, CRNKL1, FAM163B, FOS, NPNT, PAM16, TOMM20, CDK20, GGA1, RAD51C, TMPPE, SATB2, DHRS3, ARMC12, KCTD15, UBXN8, MRPL12, ZNF385B, PTRH1, ID4, NAF1, CLCNKA, GRAP2, GLI1, CEPT1, FCRLB, OGG1, AANAT, NDUFAF2, STIP1, LRFN5, JADE1, TRAP1, IMMP2L, ZMYND8, PRLHR, GSTK1, CD200, NOX1, HNRNPAB, TAPBP, ARHGEF17, ZNF474, MFGE8, PCM1, PRADC1, KRTAP4-6, VPREB1, DPEP2, ACD, TGFBR2, UBTD1, LILRB1, NRXN2, ACSF2, SEPTIN9, E2F4, FIGLA, LPL, SLC13A5, MMAB, SERPINA5, CCNH, DYSF, SULT1B1, UBE2QL1, WNT1, RGS20, IGFL3, INS-IGF2, TFE3, CFL1, RREB1, BRINP3, ALPP, NARS2, GIT2, ARHGAP29, SORBS2, RPL13, VCAN, COL6A2, CHML, NEURL1, OMP, SEPTIN8, P2RX6, PVRIG, U2AF1L4, MFSD6L, CD9, QPCT, ZNF512B, FAM13C, SLC25A26, TAAR9, LILRB5, DCN, PCSK6, SLC35D4, MAF, CNGA1, SNX5, TMEM221, PDE2A, PITPNM1, LINGO1, FHDC1, EBF4, BRD9, PECR, GASK1A, TLR5, FXYD5, STT3B, HDC, RBM38, DUSP15, RPLP0, AP2S1, PAGE2, CENPK, ELOB, GRTP1, GAMT, SMYD3, PHOSPHO1, SLC19A1, FABP2, FNDC10, NPHS1, TUSC3, PRKG2, DERL3, OR4K13, UFSP2, CDT1, SKOR2, SLX9, AGPAT2, CDC25B, SNRNP25, PMP22, C12orf56, KRTCAP2, MXD3, ITGA10, OLFML3, DNAJC4, WDPCP, GATD1, CLCA2, PPP1R14A, CREB3L4, OR2T12, PPP1R9A, LINGO3, APOC2, WDR77, FAM187B, SYDE2, OSTC, ALOX15B, BARX2, CD300LB, HBG2, CT47A10, DIO1, LTA4H, PEX7, CAMKK1, MS4A6A, KRT39, HYI, PPIA, FPR3, SZRD1, PLD3, OR10K1, MMP10, PLA2G10, OPRM1, CRELD1, RGR, SCML4, ART4, PPP1R37, PHGDH, NLRX1, BSG, POLRMT, S1PR4, INSYN2B, ZNF582, ERMP1, ZSWIM4, MYCBP, IL17C, AHNAK, APOBR, RHOQ, FGF16, ITGB3, MGST3, PLXNA3, LIPA, SPRY4, PHF8, GLI3, CDCA3, DDC, HOXA7, SUSD4, NDUFV3, ANGPT1, HSF5, HSH2D, DPCD, LHX9, ACTL6A, CSPG4, ADSL, RHOB, CTNS, DDAH2, SPIN2B, AKR1C3, THTPA, NUMB, C20orf141, TCOF1, MDH1, DENND11, COX7C, SIX4, PLEKHN1, SURF2, WNT5A, CDCP2, FTMT, ECM2, EIF4EBP1, CDA, MYL4, ACKR5, GPNMB, ECSIT, ADCK1, EPHA8, HS3ST2, CATSPER4, SLC39A3, RASL11A, ADRA2B, NRG1, ROBO3, DCTN1, PBX1, FAM81A, SACK1A, NFATC2, SLC46A2, CACNB2, WDR4, DOC2B, SCRN1, GCNT3, ANKRD20A1, COLQ, ASB2, CPXM2, CH25H, ACSS3, TPD52L1, FAM20C, ADGRA3, TM9SF1, GIT1, PA2G4, KLC2, CCDC154, KANK3, PLBD1, NFXL1, IFNGR1, JRKL, CMSS1, KDM5D, ZDHHC8, SLC25A29, ESYT3, WFDC2, PEBP4, ATP5PF, PPCS, GMNC, TSPAN32, RBFA, COX16, RPL26, SDC2, CEP72, UCN, C1orf94, TATDN1, LRRTM4, ESPN, TTYH3, ADGRG4, NDUFAF3, ABLIM2, MFSD12, GPR88, CENPA, LYRM9, ZNF623, CEACAM20, MOB3C, SFN, NMRK2, MAP1A, HSPA8, NDFIP2, C1orf56, WDR93, TNFRSF10D, NOL6, PLEKHM1, DPH5, ADGRG2, ENDOG, INF2, SLC25A5, RPS24, FAR2, DCSTAMP, JUN, ITGAM, HPGDS, ADAMTS4, MPND, ERGIC3, CCL22, OR51M1, KRT10, KRT19, SYN3, USH1G, TMEM218, TMEM174, ENPP3, ACOXL, MAP3K4, KCND3, ADPRH, APOD, TH, OR10A4, SLC37A2, BTNL9, PKNOX2, MAP1LC3C, MRPL4, KLHL32, B3GALT1, KRTAP5-2, C16orf89, REPS2, OPN3, EDF1, HADH, SPINK6, GLRA1, RHOJ, RAMP1, PRODH, VPS53, TMEM238, AVPR2, CALHM2, SCGN, CCL17, NUMBL, NEO1, ADCY2, SIGLEC10, IRF6, KNG1, ZFP57, ANPEP, CAMP, ACVR1B, TMED10, C19orf33, MAPK13, MRC1, TUSC2, GARIN3, MAP4, ENPP7, MMP16, RNF166, HES3, CMC2, EDN2, PHC2, TRRAP, RASSF6, PAMR1, P2RY11, SLC22A14, SPAG16, RSPH4A, SPNS3, TRPC5OS, AMIGO1, TCERG1, SLC33A2, BZW2, BACE1, ZFHX3, PSG9, PKP4, CCL18, ABR, GUCA2A, PDHB, TYR, OR8A1, PRSS57, PSMG3, RPS26, RPS2, ZNF669, SLC13A1, PTPN23, CIAO1, SSBP3, TJP1, AIF1L, LAT, BEST3, CADPS, ADAM22, STUM, TTC7A, BCL2L10, SLC22A17, PAGR1, IL19, OCSTAMP, TMT1B, BAIAP2, C22orf31, EPS8, TMEM250, INPP4A, NDUFS7, RASSF7, PHLDA3, HYAL2, GLIPR1, CMTM8, TCP1, SYPL1, TMEM160, CDIPT, NHP2, OR51I1, OR1D5, PTPRN, C11orf42, CXCR2, POLR3H, SPP1, PPP1R7, SLC7A6OS, ADHFE1, SAMD13, CFAP61, TMEM71, NUTM2G, CYP27A1, RPRM, RAB6B, DRAP1, DIDO1, DGKB, FOXC1, LRP5, CABP4, GSTM2, ELOA2, KAT6B, CRELD2, DALRD3, CBX2, MUC13, FGF17, C16orf95, MYBL1, CLN6, HSPB8, TFEB, BRD8, POTEM, ENOSF1, PIP5K1C, SLC27A2, UNK, IL18BP, MYZAP, TNFRSF13B, SHARPIN, WFDC9, APOC1, PALLD, EPHX1, DYRK2, SNRPB, DEXI, TOM1L2, GPR32, EYA2, PDXK, OR2T8, CLEC11A, ZFP64, IL1RAP, CLEC19A, MMP28, HHAT, TIMM8A, TSPAN12, PLET1, NGFR, CDC42, SLC1A5, SLC60A1, ATP6V1B1, PACS2, ANKMY1, POLR1C, SNX2, PPT2, CHST3, BRSK1, KCNA5, MRTFA, PDGFC, MACROD1, C22orf15, GLYAT, CLEC1A, IL1RN, ZNF347, KCNJ1, MYF6, MAFF, PDE6G, SDC1, NIPAL1, KRTAP10-12, DIO2, ATP5MG, ATP5MC2, MYC, SHISA8, UQCC3, GAS6, APBB1IP, COMT, OR10P1, FOXQ1, FXN, TSTD1, MAN2A2, FOXH1, RIPOR1, S100A6, ATG4B, ADORA2B, HES6, FAM47A, KCNC4, PODNL1, CTDSPL, SDCBP, CBS, STMN1, ABI2, MAMDC2, LRRC30, ADAMTSL5, METTL17, ATP5F1B, MEF2C, RCOR3, CCN2, PGR, VARS2, RAB38, ARL4C, EBNA1BP2, ZNF850, CCDC34, COL4A5, SELENON, VSIG4, JAML, TM6SF1, NEK5, EVL, CDCA5, GALNT9, TACR2, CACFD1, RPL34, C1orf115, HILPDA, TMEM202, PHGR1, PRSS56, TNFRSF21, SRRT, DSG2, POLR2H, INSRR, HTR3B, SUOX, OR51T1, SHANK2, PSMA1, RCL1, MOSPD1, ASIP, DNAJB5, SIGMAR1, GRK6, CNKSR2, MYT1L, IQCK, RFX8, CAMK1D, CSMD3, DNAJC12, TIMM21, TDRD9, NOVA2, DUSP8, CHAT, OSBPL7, NECTIN1, SLC2A5, MDC1, APOLD1, SHOX, ACSBG1, SHE, GPR82, AMDHD1, URM1, PRR18, FBXL13, CYP39A1, NUBPL, PAOX, C1QL4, EBAG9, KALRN, OR5L1, RPS17, SRM, NR0B2, CPED1, VANGL2, PTGER2, PEX19, LTC4S, DSCAML1, SMPDL3B, UPK2, KLK5, STUB1, TACC2, ATP1B4, AOC2, CD302, OCM2, SKIDA1, ANTKMT, BOLA3, LRRC15, CD300E, TMEM243, SFSWAP, GNB1L, TMEM91, CTNNAL1, SLC30A8, CLC, FCMR, GALNTL5, LAPTM4B, ZNF774, AIMP2, RAC2, YPEL3, ASB9, SPAG11B, TIMP3, PCBP2, TNNI1, GP1BA, NUTM1, CXCR5, MOGS, RPL11, ATP10B, PAK3, AMFR, KCTD19, PTGFRN, ADARB1, STEAP1, DNAI4, EIF2D, CD1C, TPD52, PSG11, SNTG1, NKX3-1, ANXA9, EMCN, M1AP, PPP1R42, IFNLR1, IFT27, OR1N1, FAHD1, FRRS1L, MTUS1, CENPV, CFI, MID2, TNFSF13, TRMT2A, NXF3, BRICD5, B9D1, RET, MAOB, HYKK, HR, ZNF581, SYK, ATXN2L, SELENOP, CLDN8, HAPLN1, RAB40C, RPP21, RAB42, CDH23, GCSAML, ABI3BP, PHACTR1, PDIA6, CLPSL2, MGAT5B, FBL, PHEX, SPPL2C, SEMG1, EIF4B, CARHSP1, ATAD3A, MTRES1, RPS6KL1, RBPJ, NPSR1, PLAAT2, DMP1, KLF11, OR5D16, DLX3, DIP2C, PDHA1, PLA2G6, HGF, ADPRHL1, TTC9, ANXA11, LRRC61, OVCH2, SRRM2, NME1, BCCIP, KRTAP19-8, COQ9, PTPRU, SLCO1A2, POLD2, SLC47A2, SDF2L1, PF4V1, GRIA2, FOXE3, KRT36, FBXL6, ZNF682, EIF2S2, TNNI2, RITA1, PPIL2, PLA2R1, FABP1, HTR5A, TSPAN13, FOLH1, DEFA6, HCST, IQCH, ASMT, ZNF692, MTARC2, SH2D5, ALG8, ITIH1, ADAM8, RRP12, RORC, UGT2B17, MTHFSD, MAL, OR2B3, AMOT, TAC4, BAX, GIMAP6, AHDC1, CPB2, ECT2L, BCAN, SPRED3, PKP2, EME2, ANGPT2, GLDN, RBMS3, AMIGO2, PPP1R14B, AUTS2, PDLIM1, WEE1, PPIP5K1, KCNA2, CEP170B, PRR27, SLC28A1, FABP5, GPER1, KRT72, CCR9, KRTAP5-3, MRPL2, ADGRF1, AKAP1, GSTM1, FBXO47, LIAT1, NDUFA7, SPINT2, GCG, CLEC7A, OVOL1, TNFRSF11A, JAM2, SOX4, PSTPIP1, PPM1M, TOR4A, GCSH, TTBK2, TMEM256, REEP5, SAC3D1, MGAT4B, RASAL1, GGA3, TP53TG5, FSTL4, ATP5MJ, ECH1, EDN3, KPLCE, FOXO3, KIF1C, MGST2, WFDC1, CPNE7, SNX31, NDUFS5, SCN4B, MFNG, COQ10A, FKBP2, ADAMTSL1, BLVRB, SLC30A5, NXT1, DPAGT1, TTLL12, AFAP1L2, RFX1, MYH14, ANKRD24, PYGL, SPAG17, OR9Q2, DUSP23, C8orf34, ACTR3B, ZNF385C, WIPF2, GPR34, RRAD, SIGLEC7, APC2, H4C6, NFATC4, TBC1D24, BRI3BP, FOXRED2, GFM2, FOSL2, CHST1, NDUFB10, MAPK15, FOLR2, PABPC4, ARC, ANXA2, TMEM273, SAMD12, CDK2AP2, AMPD2, KLK12, CMTM3, SIRT5, HAGH, DHRS11, FEZ1, SYNDIG1, SMOX, ATP1A4, CCL24, MCM10, OR4K17, CHRNA3, FOXR1, CYP46A1, LGALSL, TSACC, A2ML1, TBX18, MPI, ETV4, DYNLT2B, ENTHD1, VEZF1, HSD17B10, ENG, MEIG1, HOXA1, FZD2, SSX3, ITPRIPL2, CRTAC1, LHFPL6, NEBL, FOXP4, OR1S2, CFHR5, CPSF6, MYADM, GADD45A, GAL, BPIFA2, SCAI, GABRD, PTPN21, GPATCH4, QTRT1, URB2, ATP1A2, TRAPPC2L, HADHB, AMPD1, AVPR1A, PPIP5K2, FST, C2orf80, RNF141, DHX30, NYNRIN, ISLR2, HADHA, TIAM2, DNMT3L, SLC39A2, GPS2, ATG13, SIX2, QSOX1, POU3F1, SEPTIN3, KIAA0930, BMF, C11orf68, TBXAS1, SMOC2, TUT4, ZNF219, TCL1A, CSH2, C6orf118, STARD13, IQCE, NANOS3, COLEC12, AXL, SLC46A3, TRPV5, FER1L6, OR2D3, PPP2R3A, OXER1, ITGA3, BORCS6, RANBP1, SOX6, SEC61B, MAPK7, B4GALNT2, SLC4A5, TREM2, CUZD1, SLC13A3, KCNK6, MS4A6E, KCNJ6, RTN2, SLC7A10, EPS8L3, L3MBTL1, NLRC4, PHF10, MRPL41, ACE, SLN, ZMAT4, FKBP1A, VGLL2, PLEKHA4, ALX4, RNF223, CLDN3, TMEM134, VEPH1, EPPK1, USP36, GRIN1, SPEM2, THAP11, RGS7, OTUB2, ATP1B2, TMEM150C, OR2A14, TNFSF14, TNFRSF10C, RAB26, SLC22A10, DOK2, AIFM1, SPNS2, MOGAT1, PRL, SP9, TECPR1, A4GNT, CNNM1, NDUFS3, IPO4, REG3A, FGF11, PDLIM2, MORN1, TMEM185A, MCF2, PDE3B, USP30, PPA2, PTGS1, RBFOX2, CR1, CCNE1, SEC14L3, ANKRD31, AUP1, MYOZ1, TMEM45B, SPRED2, TAX1BP3, DENND4B, CALM2, TTLL11, SMG7, TMEM8B, PAGE5, NAA10, SLC7A8, HNF1B, OIT3, OR4P4, SLC50A1, INKA2, PRRT2, TRPC5, PPP1R26, TERT, SUSD5, LRRC27, SRPX2, WFDC11, TPM2, ACTN1, FGL2, EMB, AKAP14, GAR1, JRK, KRTAP5-8, FRG1, PHB1, PARD6A, LMAN2L, MRPS17, CCDC39, PIP4P2, ACAD10, PROM1, MAP7D2, LY6K, LDOC1, TM4SF19, AMT, RPL10A, KRT8, OR5P3, ABCB4, CARD9, ISOC2, CREB5, SHB, POMZP3, INO80B, PPIL6, MRPS24, PEX11G, PPP1R3G, H1-4, MICOS13, ZG16B, HMGA2, GNRHR, CEP70, LSM12, VCY, IFT22, P4HTM, COTL1, HOATZ, PRELP, TCF25, SLC26A3, TRIM60, ATP5ME, KCNK7, KAT2A, CNKSR1, MATN2, PSG7, TSPAN8, EEPD1, LTB4R, RBM24, CNGB1, TSPAN15, PDGFB, NFE2, FOXO1, WDR73, REX1BD, FGFBP1, GPRC5D, MRO, EPB41L3, SLC39A12, BLTP1, PLA2G2A, DAB2IP, TSKU, FARSA, ARL6IP4, NR1I2, MSLN, FAM110B, TRIM42, ASB13, MPZ, FHL3, CYLC2, LGR6, DNASE1L3, ACOT7, ANO7, VMA21, MECR, TTC39B, MAPK8IP3, LRPAP1, CCDC186, HMGCR, TTC39A, IMMP1L, PCSK5, RPS8, PDLIM4, PLK1, GPR27, ZNF574, BMP6, CDHR3, NUDC, TLX2, THRSP, SPEG, MRPL55, OR6F1, SPNS1, MBD3L1, ALDH8A1, MBOAT7, C11orf24, IL22RA2, SIX6, IMPDH1, ABCC12, TMEM255A, ENDOV, CNGA3, MKNK2, ZDHHC3, DTHD1, OR5J2, PLIN5, GALR3, CRLS1, BSCL2, PHF19, ARHGAP26, FHIP1A, SAG, JMJD7-PLA2G4B, TMEM129, ZFTRAF1, ASTN2, CD22, HOXA2, ADD2, CAPZA3, MAN2C1, UCN3, PTEN, MRPS11, MPV17, RS1, ATP5F1C, EPB41L5, RFESD, WSCD2, FXYD3, SLC39A14, GTF2IRD2B, CXCL12, DCST1, HSPB7, PGM1, CLDND2, TNFRSF25, NLRC5, TCIRG1, NDUFS8, SPAG8, HRAS, SH3RF3, C5orf47, TEX26, KIR3DL2, TACSTD2, UBE2C, CSF1, CC2D1B, ESRP1, TST, ACCSL, NKPD1, SLC25A11, FCGR2B, LYRM1, OPN1MW2, KCNAB1, MIB2, GMPPB, BIN1, SCD5, HOMER3, CCNB1, CHRDL2, TMEM14A, FBXL22, HSD11B1, PCDHB7, C1orf50, OR3A3, MAP2, AADAC, RNF125, FBP1, EXO5, SEZ6, ZNF473, CCNB2, ZNF395, TEX2, TXNDC17, NSD2, AHCY, AQP7, MED31, DDR2, STRA6, TMC6, FARP1, FYN, SPA17, DNAI7, POP7, PPP4R1, REG1A, ARHGAP25, ZNF573, GPD1, SLC51B, IL2, CKLF, GDF7, DIP2A, AFMID, ATXN7L1, MAST4, GSTM3, TRPT1, GSG1, ALDH5A1, CDAN1, HSPD1, CIZ1, GSX2, SRPX, B4GALT2, SOWAHA, ALOX15, ZNF749, TMPRSS2, DNAH12, CTDNEP1, MEI1, NUDT22, ADH1C, MKS1, IMPDH2, CCDC166, SLC35E2B, SPANXN4, XKR3, RTN3, ELOVL6, NAPRT, TEDC1, AP2M1, MCAT, PITPNM3, DGKA, GPT2, KAT8, MAMSTR, GPX4, MXI1, KRT31, KCNK13, FAU, CMBL, PTPRO, BCL7C, IP6K2, PEMT, ITM2C, USP5, DLK1, SHROOM1, GPR35, C1QTNF9, PLEKHG4, ATP5F1E, IL1R1, IGSF9, SGSM1, TGFBI, CEACAM1, EXOSC4, RBMY1B, FKBP7, CSGALNACT1, LSM4, APCDD1, DNAH10, SLC51A, MGAT3, ZNHIT1, ZNF629, UBASH3B, CA2, ZBTB25, ISCA1, GPR137C, OLFM1, MTTP, TIMM10, CXCL17, PCDH11X, MRPL51, DENND1C, SLC3A1, CEP68, SLC26A7, TAPT1, DNASE2B, EFNB2, ZMIZ2, DNAJC22, SOWAHC, ADGB, GAL3ST2, SMOC1, LRRTM1, DNAAF11, OPCML, SMTNL2, XXYLT1, CD1E, P2RX2, ITGB1BP1, ZFPM1, KIF24, UCP3, LDLRAD4, IL2RB, CDC42BPG, RPS4X, ARV1, TMX2, RBP7, ARHGAP6, ADAMTS14, NPAS1, ANK1, PPP4R4, SERPINE1, CYB5R3, ABLIM3, MRPL21, GPX3, WNT3A, NUP88, CACNA1C, VDAC2, GPR151, MEGF11, ETFB, COL19A1, KLK3, SRPRB, TAC3, AGR2, GALK1, CMC4, CLEC10A, IL17RA, PROB1, CATSPER1, NXNL2, C17orf58, NDUFB1, NOVA1, ZNF764, KRTAP5-9, SARDH, CSNK2B, TMEM254, CD93, RNASE6, HRH1, BDH1, SIRPB1, SLC11A1, CASR, MAL2, MBD1, SPARC, RFLNA, ACP5, CALML3, PHYHD1, MRPL39, KCNE1, LARGE2, TSPO2, DNHD1, CDC42EP3, PHACTR2, ZNF177, DUOX2, CHRNA9, TMEM107, KRT26, DEFB121, SIRPG, AGR3, GRPEL1, SULT1C4, LARP1B, DNAAF5, ENO4, RASGRP4, PPP1R16B, IDH3G, MYPN, CENPE, AP2A2, S100A16, GAGE2A, NTN4, ADGRD2, SNTA1, RESP18, BDKRB1, SHC3, SLC38A6, GALNT10, IER5L, NRARP, MACC1, MTOR, PKD2, SLC9D1, POLR2L, CASS4, SV2B, ZNF445, KLLN, LMNTD1, RGCC, S100B, FGD5, TMEM121B, CA4, TSEN2, NPRL3, MAP3K9, TSPAN10, IL27RA, ROR1, RPS15, RCAN2, PDE9A, TIGD5, OR11H2, MAP4K4, RACK1, AURKAIP1, DPH2, DISP2, MOSPD3, MYL11, EIF3B, GPX6, KCNMB3, MARCHF2, HACD1, PPDPF, ZNF496, PPARG, APLP2, PRAC1, OR51L1, PEPD, MSI2, HOXC13, ABCB5, IL17RC, FAM131A, ARHGAP36, ANKS1B, DDR1, OR5F1, SLAMF9, ZNHIT2, RNF44, CBY1, HOMER2, DHDH, SLC35G3, ITPRIP, OXT, GRM8, C1orf162, BRAT1, CHCHD6, GCNT4, HSPA5, PUS1, FBXO15, ABCG1, MORC4, TSC2, TSPOAP1, FN1, SUMO2, CXorf49, SNU13, IL1R2, NETO1, LPAR2, C14orf132, COMMD6, CFAP45, ZNF547, HRCT1, CCDC33, METRN, RUNX3, SHANK3, CNIH2, UXT, NMUR2, GPAA1, NEK6, ADAMTSL4, AQP3, MCUR1, RPL10, LYPD1, RNASE9, ARSI, NRG4, APEH, MYO18B, C15orf61, CCL13, FGF8, CFP, MEMO1, FAIM, VEGFB, PPAN, REEP6, REP15, TMEM52, TMEM86B, LMO2, EGF, ILDR1, PHC1, ACKR1, GOT1, EVA1C, CHIA, NAV3, NDUFB8, SPATA18, TTC3, OR3A1, TLE1, ADAM9, NDUFB7, CD81, SZT2, ART1, WIPF3, ZNF493, MYO1A, SUCLG1, SUN2, MIP, PLCB2, NRP1, AFAP1L1, S100A4, IFNA13, CISH, FANCL, CGB1, ZC3HC1, TMEM39B, VKORC1, C2CD4C, TRIM2, TMEM229B, CEACAM7, CCDC83, PTBP2, FOXC2, LMNA, IFNA1, BEX3, CEBPA, SPSB1, VCF2, HTR4, CPLX4, RPS16, GPSM1, SIVA1, NR4A3, FGL1, SYNGR1, STKLD1, NXPE4, ANXA8L1, ARRDC5, RCVRN, KRT12, ERG, LRRC3, ZNF521, TLCD1, SNAI3, BRSK2, ATXN7L3B, CD37, GJB1, RGS18, CHRNA2, MT1H, RASSF1, ADK, EIF3F, CRIPTO, GNAI1, SRSF6, VPS13D, CD200R1, HAND2, MICOS10, STAT6, AJM1, CAPS, CYP3A43, OST4, SPINK1, ACAN, VLDLR, CIB3, ATP2A1, DGAT2, GPAT2, RTEL1, CD209, C11orf96, CORO2A, ZSCAN31, SLA, SEZ6L2, GEMIN6, ATP6AP2, POLD1, OR2V1, CHCHD7, TDRD12, SURF1, EHF, LRRC19, JMJD4, CCDC85B, SULT1C2, CCL26, MXRA8, IDH3B, SYT7, PDLIM7, PSG8, MAP2K6, FEZ2, ROBO1, CXCL14, ATP5PD, MYB, HPGD, LRRC23, PARD3, CD52, AIPL1, B4GALT7, GTF3C6, ABCA9, ISX, CFAP47, AQP1, GAREM1, RAPGEF3, KREMEN2, ARID1A, PPP1R14D, MCL1, QPRT, CTRB1, WTIP, CACNA1G, NUDT16, EGR2, MMP19, ENTR1, KCNG1, TCEA3, ASIC3, MRPS6, HPS4, SPN, TTLL3, CD99, AEN, PCDHGA3, ANKH, PLEKHA2, RHOF, TMEM25, ZG16, GPR137, GCN1, KCTD1, POLR2I, ZSCAN2, LBX1, EMC9, ARHGEF25, CAMK2D, ARAP1, SCAMP2, ARRDC4, HDDC3, KLC4, OR2V2, TMEM40, CD86, SYT8, FLT1, CC2D2A, SLC66A2, SLC49A3, RAP1GDS1, RGL3, CNGA4, MACROH2A1, HEATR4, H2BC1, TSHZ3, UBE3D, PEG10, RAB6D, ZNF404, TMEM14B, LTBP1, PHACTR3, GRPR, MMP12, CYBRD1, ACAA2, LRRC24, RANGRF, CCDC169, MLEC, SCN9A, SLC12A3, GLTPD2, CRABP2, SHOX2, SLC3A2, GABBR1, ACOT2, TMPRSS7, TLE3, ARHGEF16, CD36, CASQ1, DNAH6, SMN2, NDUFB2, DYNAP, YAP1, INSL5, HSD17B8, DHDDS, FAM156B, UGT1A7, MSL3, PEAK3, DHRS9, SFRP4, PSD4, MED15, OPN5, LGALS4, HCFC1R1, PAQR4, GUCA2B, DTNA, TTC12, ITGAE, ABCG2, EDA, TUBA1A, ST3GAL6, TMEM267, CLEC4A, SPATA2L, OR10K2, CACNA1D, FTSJ1, LIX1, IRX5, TMIGD1, HOXB6, TUBA3C, CERS1, CDX2, JAK3, ADAM15, MROH8, AKAP5, PLA2G5, CLN3, SLC29A1, JCAD, CAPN10, ST7, GSTT1, GALNT18, PCARE, CYP2D6, NOS3, ARMC10, PPL, FOXP2, CAMK1, FADS2, DNAAF4, PHKA1, ZBED3, ACOX3, SLC6A8, KIAA2013, HMG20A, IL17RB, GPD1L, FHL1, TOMM5, TMEM42, CD34, FBXW4, GRIK1, STRN4, GPC3, CD276, NAXE, SOX15, RDH13, MARCHF4, SIK2, GALNT12, CLMP, APRT, MCEMP1, USP46, UQCC2, SMIM13, USF1, CAPN2, OSTN, PLSCR3, CALD1, COL13A1, KIAA1217, MT4, AR, HINT2, HOXC10, SRRM5, ACTN2, SLC41A3, EXOSC2, TYROBP, SLC6A13, RPL37A, RPS23, TSPAN17, CARM1, RNASE1, NEK1, CD1B, SP1, SYT6, GALNT8, LY6G6C, SLC16A5, NDUFB5, EPN1, NCKIPSD, MMP1, LHB, DENND2B, SLIRP, AKAIN1, RPL14, APOC4, CLGN, PDE8B, TMEM53, C5orf58, FABP3, UBE2U, TET3, MTHFD1, HPCAL4, AVPI1, THEMIS, SETD1B, ZDHHC22, UBE2E3, CXXC4, NIT1, CD180, GSPT2, UCK2, BCAR1, RPL8, ATP5MC1, FHOD3, PMPCA, TSPO, XPO7, TMEM147, PIK3R5, SEZ6L, NXT2, C10orf62, KRTAP10-3, NDUFB4, DCLK3, OR6C76, GNAT3, MCFD2, CABIN1, CGB2, PCOLCE2, ACAT2, ZC2HC1C, RAP1GAP, PHLDA1, IL17RD, CSF1R, MATK, RANBP3L, CUTA, SSX2, LRRC3C, INPP5D, AKAP19, ADGRG3, HNRNPL, GPC2, IQSEC3, VSIG2, TMEM70, EXOSC5, AGAP1, BCKDK, C14orf119, SRPK3, SLC29A3, SOX5, UQCRHL, VKORC1L1, H3C2, BCO2, BCL7A, CATSPERD, CST7, ECE2, KCNF1, GET1, MRPL34, HMBS

Column: srep19705-s5.xls-M_IFN-γ_LPS__vs_M_--Unnamed_12
Caption: Supplementary Table S5
Genes (289): NAPA, OAS2, SKA2, CLEC12B, SLC25A5, IL13, ZMYND8, S100A4, ZNF775, MYH2, ACTC1, RIMS2, CPVL, SOCS2, PRKCE, RRP12, PLCL2, CDC14B, EAF1, BTG1, RBMS3, DDIT4L, FCGR1A, SESN3, TRAF3IP2, CREM, ATP6V0D2, CCDC18, GCM2, CDKN2B, PLK1, MAP4K5, ANK1, DSG4, CCDC57, ASMTL, ZFY, ATP5MC1, ESAM, GRID1, CACFD1, IL2RA, SVIL, DLG2, TRIM25, GNG12, UXS1, HLF, PPM1F, RUNX1T1, PPFIA2, C16orf82, ARRB1, DUSP5, TAP1, SLC25A27, SPNS1, OR6F1, NELL1, PDE4D, MAPKAP1, BAZ1A, WLS, SLC6A12, ZSCAN16, GABRA6, CCL3, CPA6, KIF2C, FOXN3, CTNNA2, MYT1L, PDE9A, GLIS3, IGLL1, DENND2B, C1RL, SNX10, RAP2C, SP100, PEBP4, RNF125, ECT2L, OPLAH, PRR7, CLDN14, LARGE1, KRTAP5-2, AGBL1, SMG6, CACNA1G, SUGCT, GNB4, FANCL, FGF13, DUSP19, RFX5, FLNB, EXD2, LEO1, SNX31, MECR, CDH13, GBP5, INPP5A, TMEM147, MMP19, BCL7C, PDE4B, UGT1A6, DPP6, WARS1, SEPTIN4, MIB1, PPT2, SLC8A1, CA2, RIC1, TNK1, SERPINA9, VEPH1, SACK1A, FMR1, ISL1, MMP25, PCSK6, UBN2, ZGRF1, COG5, TEX14, MTO1, SREBF2, MTUS1, GIT1, RBP2, DEXI, RPTOR, PMEPA1, CD81, USP30, ARHGEF35, SCG5, ITGA9, CLCN7, ZIC4, PA2G4, TEPSIN, ASTN2, CLN8, D2HGDH, LIX1L, PEMT, CNIH3, SORD, PTPN21, ADAD2, SRGAP2, DNM3, CXCL9, PTPRJ, RPL31, UBE2Z, NNMT, XKR5, SLC28A3, KAT6B, CTAGE4, MYG1, ARAP2, EYA1, HAUS2, HMMR, DPP10, NPPA, NDUFB6, CBR3, FOXP1, CFLAR, PELI3, HIF1A, TICAM2, ING5, SLC30A4, PKHD1, IFI6, NT5C3A, TBC1D26, ITGA4, TTN, KCNQ5, MADD, SNCAIP, ST3GAL3, EVL, TMEM39B, HIVEP2, ADCYAP1, PDCD4, NEGR1, GPR84, HAND2, FOCAD, MLLT6, TMEM254, TSPAN3, NCAM1, BAALC, MMP1, TNFAIP3, CYP11A1, MBNL3, KIAA1191, TMED7-TICAM2, ST8SIA6, PSD4, NUDT22, HOATZ, CYLD, GK, OAS1, ALDH8A1, SCUBE2, IFNG, LYPD1, VASH1, COTL1, MAL2, THBS3, MYH8, TRIM13, CCL5, NCOR2, PPP2R5C, PKNOX2, SKIDA1, PAQR5, SPARC, BAHCC1, VEGFC, ITPRIPL2, GPHN, SCRN1, MAZ, GRK6, ATP5MG, IGFBP7, CDC42EP3, PLEKHM1, IDO1, TSPAN4, ARID4A, FBLN2, PTGR1, ARAP1, ISX, BCAN, CBY1, ADCY6, ZFAT, ADI1, ETV7, PDE5A, ASIP, PTPRM, WWC3, RBM47, GNAO1, NKX2-1, PHKA1, RNF130, TMA7, RMI2, SLC22A5, SLC39A13, PRKAG3, CS, PPA1, ANKRD44, MEF2C, KANSL1L, CCDC32, OAS3, DHRS4L2, RNF32, GFER, PRDM2, SMYD3, ATG10, CALHM1

Column: srep19705-s5.xls-M_IL-4__vs_M_--Unnamed_12
Caption: Supplementary Table S5
Genes (98): GBP5, CEP152, EYA4, AQP5, ASH1L, DNM3, ANKEF1, SLC35G2, IDO1, GPR84, GNAO1, MYLK, ZNF385A, SMARCAL1, WLS, GOLM2, CFAP44, AHI1, AHNAK, EP300, LIX1L, MYH11, GNG12, ATP6V0D2, PRRC2B, SRI, SPNS3, MMP25, ITGAL, PANK1, ARID4A, PAQR5, STAM, PTPN21, CHRM3, CCL5, ATG10, PDE5A, TET2, TPM1, PPP4R1, MTUS1, SGO1, NCAM1, SIGLEC10, GREM1, CR1, CLCN7, AFAP1, PTPN22, PTGER3, PHKA2, BDNF, CACNA1G, SLC41A3, CACNA1C, FMR1, KIZ, SLIT3, MMP1, MVP, SLC25A27, NREP, DLG2, ST8SIA6, CDH13, RNF175, ELN, TMPO, ITGA1, CDKN2B, FBLN2, ANK1, TRMT2B, ZFY, SCIN, CLIP1, DYRK3, ARHGAP15, DMP1, BCL11A, TRAF3IP2, DPP3, UBN2, L3MBTL3, CUX1, MMP10, SCIMP, TCF7L2, MLX, TRAPPC9, WWC3, NPHP3, SMCHD1, IQGAP2, SVIL, CRLF3, TUBA1C

Column: srep19705-s5.xls-M_IL-4__vs_M_IFN-γ_LPS-Unnamed_12
Caption: Supplementary Table S5
Genes (363): PAGR1, EEF2K, SOCS2, ANKRD42, ZDHHC20, SLC5A2, FGF11, MYH8, CLSPN, PEBP4, NME7, RBM47, ITGAE, EXD2, SAMD12, ASIC4, CFAP44, EDIL3, NSUN5, UBE3D, ZNFX1, HIVEP2, FSTL4, SH3BP5, IFNG, RPL26, P3H1, ASMTL, ZIC4, FCGR1A, NUDT22, MCTP1, LYZ, ATG10, CALHM1, NKX2-1, TTLL5, NCAM1, PALLD, APBB2, PANK1, LTBP2, UXT, CFLAR, RBM38, ROR1, PTCH1, EAF1, ATXN7L3B, ART4, DPP10, ARHGEF35, KAT6B, CAV1, RBP2, ADAMDEC1, ZBED3, C16orf46, RAP2C, ATP5MC1, USP30, SMYD3, HOATZ, KCND3, GK, UGT1A6, GNG5, FAM3D, AGBL1, SEPTIN4, GTF2I, RPAIN, CARHSP1, NKTR, SPNS1, PPFIA2, DIAPH1, CDH13, TMEM202, KIZ, CDK5RAP3, TMPO, CUX1, DSG4, TMED7-TICAM2, SH3RF1, HDGFL3, LEO1, TMC5, CDKN2B, ATP5MG, CR1, ISX, ANK1, ERAP1, BTG1, RNF175, COG5, ING5, RBMS3, ZNF775, ACTC1, TMEM44, HMMR, PLEK, MAL2, SPPL2A, G2E3, NCOR2, CSRP2, NNMT, PLK1, ZFTRAF1, MADD, SGO1, FMR1, ANKRD44, MIA2, LYPD1, SCRN1, KIF23, SPARC, SMG1, ASH1L, RPL31, ETV7, SACK1A, DPH5, VASH1, PCBP2, MAP3K4, TMEM39B, S100A4, HAUS2, CELF2, CBY1, IQGAP2, ST3GAL3, IGFBP7, CD81, ZFY, IFI6, SUN2, RNF125, PHLDA1, ST7, GASK1B, SLC41A3, ELN, DNAJC4, TRMT2B, SMIM12, EYA1, BCL7C, DHDDS, SESN3, EI24, PLEKHM1, ARHGAP26, ALDH8A1, DLEU7, SLC6A12, ATP6V1C1, OAS2, BMP7, CEP170, KLHL6, ADAD2, TICAM2, ARRDC3, ASTN2, GRID1, TDRD6, CYP46A1, UBE2Z, SLC24A4, ACSL6, TMEM87A, BACE1, MLX, SYN3, GNG2, RIC1, KIF9, MSI2, TIRAP, SYNJ2BP, CACFD1, MAP9, TMEM243, MTO1, HSPB8, BRINP3, OXCT1, MINDY2, ZNF521, PRKD1, CPB2, SNX31, HLCS, XKR5, MAN2C1, TMEM254, MVP, SMG6, PMEPA1, ZMYND8, S100A6, ADAM28, ADH6, TRAPPC9, CACNA1G, SNAI3, MBNL1, DMXL2, TPM1, CPA5, TAP1, CLCN7, ADCY2, SUGCT, PTPN21, TTN, SERPINA9, TAB3, FAM20C, ENTPD1, FABP5, LMTK1, D2HGDH, CYLD, PPT2, PNISR, PKHD1, TRAF3IP2, CTNNA2, MEF2C, PPM1A, TM4SF19, IRAG1, HLF, NAPRT, FANCL, PKN2, PKNOX2, PDE4B, SCIN, MED27, CFAP61, ITGA9, VEPH1, SYNDIG1, MYH11, MMP19, SNX10, RCAN3, MMP1, DDIT4L, CTXN2, CDC42EP3, PPP2R5C, IPO9, CACNA1C, ALDH1A3, GPR107, IQSEC3, UXS1, SHANK2, GHRL, MAP3K14, KIAA1191, CADM1, TMEM147, PAQR5, TNFAIP3, DYRK3, COIL, ARAP1, RMI2, CCDC18, CRLF3, RIPOR1, FLNB, ABL2, MYO5A, FKBP1A, TCTN2, WARS1, ESAM, SCG3, NCALD, ITPRIP, PARP11, CEP15, CACNB2, OR6F1, CTNS, SKIDA1, MLEC, DMD, BAZ1A, DIS3L, ANKEF1, IL2RA, MYLK, FARP1, GORAB, PPP4R1, HTR2A, LIX1L, CBY3, ZSCAN16, TRIM25, TSPAN3, PA2G4, PPA1, ZC3HC1, MBNL3, INTS3, VEGFC, ITPR1, CXCL9, DENND2B, ZNRF3, TFPI, FGF13, ECT2L, ZNF385A, AKAP6, FOXN3, TRAPPC3L, RRP12, GBP5, ARHGAP15, ITGA6, BROX, SLC25A5, GRIK1, CXCR5, CCL3, SREBF2, ZNF652, C16orf82, HOXB6, CBFA2T3, ATL3, GPR84, PHKA1, MTUS1, OAS1, PHF21A, NREP, OXR1, OAS3, RAB6A, PDE5A, SLC8A1, C1RL, GLIS3, SRGAP2, ISL1, CYP2U1, GNB4
